Source: Rummagene, which extracts columns of genes from supplementary tables. Genes are given as human symbols even where the study used another organism, and not in the table's order.

Genes (6): CXCL10, GAPDH, H1-2, IL6, MX1, OASL
Column: fimmu-08-00350.nxml--Gene_name
Caption: RNA was used to generate cDNA using reverse transcriptase (AMV XL TaKaRa, Tokyo) with oligo-dT-**1**  Primers used for RT-PCRH1CNPGAPDHβ-actinInterferon-βIL-6IL-8TNF-αOASLMX1CXCL10

Paper: PMC5364133
